Paper: PMC11310303
Gene lists read by software from the paper's tables and supplementary files (Rummagene). Names were converted to human gene symbols, whatever the organism studied; row order is not kept.

Column: 41467_2024_Article_51089.nxml-Table_3-Transcription_Factor_Pathway
Genes (6): CLOCK, ESR1, FOXM1, IRF8, MECOM, NCOR2

Column: 41467_2024_51089_MOESM4_ESM.xlsx-S11_-_CHEA_Enrichment_Analysis-Genes
Genes (8): C4B, CD274, CD86, DPAGT1, KLB, PGAP1, PPP1R15B, TOP2A

Column: 41467_2024_51089_MOESM4_ESM.xlsx-S11_-_CHEA_Enrichment_Analysis-Unnamed_9
Genes (8): ARHGAP11A, CARS1, CXCL9, GRN, LGALS1, LPGAT1, PDXK, PGAP1

Column: 41467_2024_51089_MOESM4_ESM.xlsx-S11_-_CHEA_Enrichment_Analysis-Unnamed_10
Genes (9): ANTXR2, CCNF, CD81, DGKD, H6PD, LPGAT1, NARF, NCF1, ZMIZ1

Column: 41467_2024_51089_MOESM4_ESM.xlsx-S11_-_CHEA_Enrichment_Analysis-Unnamed_11
Genes (9): CD81, CMKLR1, CSF3R, HDAC11, NCF2, NUCKS1, RASSF4, RPN2, TREH

Column: 41467_2024_51089_MOESM4_ESM.xlsx-S11_-_CHEA_Enrichment_Analysis-Unnamed_12
Genes (9): AKT2, ENTPD1, GDA, GPR65, KIF11, NCF1, NUCKS1, SLC40A1, SLC44A2

Column: 41467_2024_51089_MOESM4_ESM.xlsx-S11_-_CHEA_Enrichment_Analysis-Unnamed_13
Genes (8): CAB39L, EPSTI1, MKI67, NCF2, SDR9C7, SERPINA6, SLC35B1, USP10

Column: 41467_2024_51089_MOESM4_ESM.xlsx-S11_-_CHEA_Enrichment_Analysis-Unnamed_14
Genes (9): AHR, ASGR1, C3AR1, ENTPD4, GDA, INPPL1, LMNB2, ROGDI, TARS1

Column: 41467_2024_51089_MOESM4_ESM.xlsx-S11_-_CHEA_Enrichment_Analysis-Unnamed_15
Genes (9): ACTN1, ASGR2, CDC20, CMKLR1, HEXA, HNMT, NEDD9, NUCKS1, SLA

Column: 41467_2024_51089_MOESM4_ESM.xlsx-S11_-_CHEA_Enrichment_Analysis-Unnamed_16
Genes (7): AQP4, CHID1, FADS2, LGALS1, MKI67, SLC11A1, UBE2D1

Column: 41467_2024_51089_MOESM4_ESM.xlsx-S11_-_CHEA_Enrichment_Analysis-Unnamed_17
Genes (9): ALG8, AS3MT, DOCK10, FADS2, MIS18BP1, PLA2G7, PLEK, SMC4, SOAT1

Column: 41467_2024_51089_MOESM4_ESM.xlsx-S11_-_CHEA_Enrichment_Analysis-Unnamed_18
Genes (9): AKT2, ALPK1, C4B, CHEK2, DAPP1, DOCK10, ENTPD1, FLCN, RGS2

Column: 41467_2024_51089_MOESM4_ESM.xlsx-S11_-_CHEA_Enrichment_Analysis-Unnamed_19
Genes (9): BSG, FADS2, IGSF6, KRTCAP2, NUF2, PLD4, STARD5, STK10, ZMIZ1

Column: 41467_2024_51089_MOESM4_ESM.xlsx-S11_-_CHEA_Enrichment_Analysis-Unnamed_20
Genes (10): AS3MT, C1RL, ENTPD4, FAM174A, IL6R, KRTCAP2, NUSAP1, RGS2, SDC3, SLC16A6

Column: 41467_2024_51089_MOESM4_ESM.xlsx-S11_-_CHEA_Enrichment_Analysis-Unnamed_21
Genes (8): AS3MT, CAPN2, FPR1, FUT8, PIM1, PRCP, PRKCB, ZMIZ1

Column: 41467_2024_51089_MOESM4_ESM.xlsx-S11_-_CHEA_Enrichment_Analysis-Unnamed_22
Genes (10): AKT2, CAPN2, LASP1, LY9, NEK2, PIM3, RGS2, SLC11A1, SNX30, TBC1D10A

Column: 41467_2024_51089_MOESM4_ESM.xlsx-S11_-_CHEA_Enrichment_Analysis-Unnamed_23
Genes (9): BSG, CTSS, CYB5R3, GAMT, GNS, LBP, NEK2, PIM3, SCAMP2

Column: 41467_2024_51089_MOESM4_ESM.xlsx-S11_-_CHEA_Enrichment_Analysis-Unnamed_24
Genes (10): ASGR2, CEP55, CTSB, DBP, GNAT2, IL15RA, PIM1, PIM3, SOAT1, TMTC4

Column: 41467_2024_51089_MOESM4_ESM.xlsx-S11_-_CHEA_Enrichment_Analysis-Unnamed_25
Genes (10): ALPK1, CALD1, DLGAP5, FADS1, GAS2L3, NCSTN, PIM3, RGS2, SH3GLB1, ZMIZ1

Column: 41467_2024_51089_MOESM4_ESM.xlsx-S11_-_CHEA_Enrichment_Analysis-Unnamed_26
Genes (8): AGTPBP1, AKT2, BIRC5, CYB5R3, GAS2L3, PIM1, SLC25A44, ZFPM1

Column: 41467_2024_51089_MOESM4_ESM.xlsx-S11_-_CHEA_Enrichment_Analysis-Unnamed_27
Genes (10): ARHGDIB, CHID1, CKAP2L, FADS1, INPP5D, MBNL2, SDC3, SSR1, UCP2, UMPS

Column: 41467_2024_51089_MOESM4_ESM.xlsx-S11_-_CHEA_Enrichment_Analysis-Unnamed_28
Genes (10): ATF6, C3AR1, CASP1, CKAP2, ENTPD4, FPR2, HES6, PIM3, ST3GAL5, TBC1D10A

Column: 41467_2024_51089_MOESM4_ESM.xlsx-S11_-_CHEA_Enrichment_Analysis-Unnamed_29
Genes (10): CDK5RAP3, CFP, HMOX1, IGFBP4, IL15RA, KIF23, MAP3K5, MLEC, RDH5, SIRPA

Column: 41467_2024_51089_MOESM4_ESM.xlsx-S11_-_CHEA_Enrichment_Analysis-Unnamed_30
Genes (10): ABCD1, CRP, GAS2L3, HES6, IL1R1, LY9, MAP3K5, PLA2G15, SH3GLB1, SLAMF6

Column: 41467_2024_51089_MOESM4_ESM.xlsx-S11_-_CHEA_Enrichment_Analysis-Unnamed_31
Genes (10): CCNA2, CD300A, CTSB, GAMT, IGFBP4, NCKAP1L, PLA2G7, SERPINC1, SLC38A1, TMEM86A

Column: 41467_2024_51089_MOESM4_ESM.xlsx-S11_-_CHEA_Enrichment_Analysis-Unnamed_32
Genes (9): ANKRD46, ARSG, ASPM, FGL1, GAS2L3, GNS, HES6, IL1R1, SLC11A1

Column: 41467_2024_51089_MOESM4_ESM.xlsx-S11_-_CHEA_Enrichment_Analysis-Unnamed_33
Genes (8): ACTN1, CD180, CD53, CSNK1G3, GADD45B, HIF1A, KIF2C, MBNL2

Column: 41467_2024_51089_MOESM4_ESM.xlsx-S11_-_CHEA_Enrichment_Analysis-Unnamed_34
Genes (9): ALG3, CD180, CD74, GADD45B, IGFBP4, IL15RA, KIF20A, PROZ, PRPSAP1

Column: 41467_2024_51089_MOESM4_ESM.xlsx-S11_-_CHEA_Enrichment_Analysis-Unnamed_35
Genes (10): ACTN1, ENTPD1, ENTPD4, FNDC3B, KIF20B, PLCG2, SNAI3, STARD5, TARS1, TMEM131

Column: 41467_2024_51089_MOESM4_ESM.xlsx-S11_-_CHEA_Enrichment_Analysis-Unnamed_36
Genes (9): ANK2, ANKRD46, CDCA2, IGFBP4, LCAT, MMD, PLK2, ST3GAL5, STAT3

Column: 41467_2024_51089_MOESM4_ESM.xlsx-S11_-_CHEA_Enrichment_Analysis-Unnamed_37
Genes (9): CRIP2, ERLIN1, HMOX1, IGFBP4, LY86, SLC30A1, SLC35H1, TROAP, USP2

Column: 41467_2024_51089_MOESM4_ESM.xlsx-S11_-_CHEA_Enrichment_Analysis-Unnamed_38
Genes (10): ATP1B3, CD180, CD300E, CYBB, DNAJB12, GBA1, GNS, LIFR, NR1D2, SLAMF6

Column: 41467_2024_51089_MOESM4_ESM.xlsx-S11_-_CHEA_Enrichment_Analysis-Unnamed_39
Genes (10): ADAM10, ANK2, CPN1, MASP1, NCKAP1L, NR1D1, PDIA6, PRLR, TM6SF1, TTK

Column: 41467_2024_51089_MOESM4_ESM.xlsx-S11_-_CHEA_Enrichment_Analysis-Unnamed_40
Genes (10): ANXA11, ARSG, ATF6, CYP17A1, EHD1, HMMR, HSPBAP1, LIFR, PER2, THNSL2

Column: 41467_2024_51089_MOESM4_ESM.xlsx-S11_-_CHEA_Enrichment_Analysis-Unnamed_41
Genes (9): COPA, CP, CYBA, DEXI, HDHD3, MAN2B2, NCAPH, NT5E, PER1

Column: 41467_2024_51089_MOESM4_ESM.xlsx-S11_-_CHEA_Enrichment_Analysis-Unnamed_42
Genes (10): AURKA, HDHD3, LYN, MMP14, PDIA5, PRLR, SLC16A13, TLR9, TMED10, TTPA

Column: 41467_2024_51089_MOESM4_ESM.xlsx-S11_-_CHEA_Enrichment_Analysis-Unnamed_43
Genes (10): CCNB2, CD151, CD68, DAB2, DEXI, MPEG1, MSR1, SCAMP2, SPP2, TCN2

Column: 41467_2024_51089_MOESM4_ESM.xlsx-S11_-_CHEA_Enrichment_Analysis-Unnamed_44
Genes (9): CCNB1, GRB2, IGSF6, LYN, MARCKS, MINPP1, PDIA5, PLA2G15, TMEM86A

Column: 41467_2024_51089_MOESM4_ESM.xlsx-S11_-_CHEA_Enrichment_Analysis-Unnamed_45
Genes (10): C2CD2L, FCGR1A, FZD5, H6PD, MAF, MINPP1, RACGAP1, SNAI3, SNRK, TLR4

Column: 41467_2024_51089_MOESM4_ESM.xlsx-S11_-_CHEA_Enrichment_Analysis-Unnamed_46
Genes (7): CCDC85C, FERMT3, FETUB, IDH1, PER3, TIPARP, TMX1

Column: 41467_2024_51089_MOESM4_ESM.xlsx-S11_-_CHEA_Enrichment_Analysis-Unnamed_47
Genes (8): DHRS7B, ERLIN1, FETUB, LGMN, MASP1, SDC3, STAT3, TEF

Column: 41467_2024_51089_MOESM4_ESM.xlsx-S11_-_CHEA_Enrichment_Analysis-Unnamed_48
Genes (9): CRYBB3, FPR1, ITM2C, MASP1, PILRA, PNPLA3, TFR2, TTPAL, UCP2

Column: 41467_2024_51089_MOESM4_ESM.xlsx-S11_-_CHEA_Enrichment_Analysis-Unnamed_49
Genes (8): ANGPTL2, ATF6, ECT2, GPR137B, LY96, ORM1, TMX1, TTPAL

Column: 41467_2024_51089_MOESM4_ESM.xlsx-S11_-_CHEA_Enrichment_Analysis-Unnamed_50
Genes (9): ACOT4, CFB, DERA, FBXO31, SACK1D, SLC38A10, SLC9A9, SRPRA, TCAP

Column: 41467_2024_51089_MOESM4_ESM.xlsx-S11_-_CHEA_Enrichment_Analysis-Unnamed_51
Genes (9): ABCG1, ACOT4, EHD1, HEXA, ITGA6, NUPR1, RRM2, TM6SF2, ZC3HAV1

Column: 41467_2024_51089_MOESM4_ESM.xlsx-S11_-_CHEA_Enrichment_Analysis-Unnamed_52
Genes (8): CALR, CTSZ, FKBP5, FPR2, MARCO, PER1, TTPAL, UBE2C

Column: 41467_2024_51089_MOESM4_ESM.xlsx-S11_-_CHEA_Enrichment_Analysis-Unnamed_53
Genes (9): ADRB2, ATF6, CTSS, DAP, EHD4, H6PD, RNF26, SLC41A2, STT3B

Column: 41467_2024_51089_MOESM4_ESM.xlsx-S11_-_CHEA_Enrichment_Analysis-Unnamed_54
Genes (8): ASGR2, FKBP5, LY9, MTTP, PLK1, TTYH2, WEE1, ZFPM1

Column: 41467_2024_51089_MOESM4_ESM.xlsx-S11_-_CHEA_Enrichment_Analysis-Unnamed_55
Genes (7): CD274, HIF1A, PPT1, PROZ, SMOC1, TPX2, TUBA1B

Column: 41467_2024_51089_MOESM4_ESM.xlsx-S11_-_CHEA_Enrichment_Analysis-Unnamed_56
Genes (7): CENPF, CSF1R, GLIPR1, GRB2, PIK3R1, SAA1, SLC1A2

Column: 41467_2024_51089_MOESM4_ESM.xlsx-S11_-_CHEA_Enrichment_Analysis-Unnamed_57
Genes (8): A1BG, CD151, CSRP1, FERMT3, INPP5B, SAA2, TARS1, WEE1

Column: 41467_2024_51089_MOESM4_ESM.xlsx-S11_-_CHEA_Enrichment_Analysis-Unnamed_58
Genes (7): CYB5R3, IGSF6, KIF18B, LGMN, NNT, PIK3R1, RASGRP2

Column: 41467_2024_51089_MOESM4_ESM.xlsx-S11_-_CHEA_Enrichment_Analysis-Unnamed_59
Genes (6): A1BG, CLIC4, FHIT, INPP5D, MRC1, PRC1

Column: 41467_2024_51089_MOESM4_ESM.xlsx-S11_-_CHEA_Enrichment_Analysis-Unnamed_60
Genes (7): CD37, CDK1, ERO1B, ESD, GNS, LY96, SEL1L3

Column: 41467_2024_51089_MOESM4_ESM.xlsx-S11_-_CHEA_Enrichment_Analysis-Unnamed_61
Genes (7): CTSB, DAPP1, DENND1A, FHIP2A, HIF1A, MLEC, NCAPD2

Column: 41467_2024_51089_MOESM4_ESM.xlsx-S11_-_CHEA_Enrichment_Analysis-Unnamed_62
Genes (6): CD53, CDKN3, CSF2RB, HEXA, NLN, STAP1

Column: 41467_2024_51089_MOESM4_ESM.xlsx-S11_-_CHEA_Enrichment_Analysis-Unnamed_63
Genes (7): CD52, CTSZ, FUT8, PRPSAP1, SLAMF6, SPC25, ZC3HAV1

Column: 41467_2024_51089_MOESM4_ESM.xlsx-S11_-_CHEA_Enrichment_Analysis-Unnamed_64
Genes (5): FCER1G, LDHA, NCKAP1L, PEPD, RASGRP2

Column: 41467_2024_51089_MOESM4_ESM.xlsx-S11_-_CHEA_Enrichment_Analysis-Unnamed_65
Genes (5): ARSG, CYB5R3, FHIP2A, LDHA, MMD

Column: 41467_2024_51089_MOESM4_ESM.xlsx-S11_-_CHEA_Enrichment_Analysis-Unnamed_66
Genes (5): BCL2L11, CD300LF, CLEC7A, CTSS, LDHA

Column: 41467_2024_51089_MOESM4_ESM.xlsx-S11_-_CHEA_Enrichment_Analysis-Unnamed_69
Genes (5): ASGR2, EMP3, TBC1D14, TSPAN4, TXNDC5

Column: 41467_2024_51089_MOESM4_ESM.xlsx-S11_-_CHEA_Enrichment_Analysis-Unnamed_70
Genes (6): CD276, COPZ1, PACSIN2, PEDS1, SSR1, ST3GAL5

Column: 41467_2024_51089_MOESM4_ESM.xlsx-S11_-_CHEA_Enrichment_Analysis-Unnamed_71
Genes (6): ARSG, F5, GLIPR1, ST3GAL3, ST3GAL5, STAP1

Column: 41467_2024_51089_MOESM4_ESM.xlsx-S11_-_CHEA_Enrichment_Analysis-Unnamed_72
Genes (5): ATP6V1C1, ECT2, LYN, MRC1, NCKAP1L

Column: 41467_2024_51089_MOESM4_ESM.xlsx-S11_-_CHEA_Enrichment_Analysis-Unnamed_74
Genes (6): CTSB, F7, SACK1D, TBC1D16, TXNDC5, UVRAG

Column: 41467_2024_51089_MOESM4_ESM.xlsx-S11_-_CHEA_Enrichment_Analysis-Unnamed_75
Genes (5): CD52, LHPP, MMP14, SLC37A1, ST3GAL3

Column: 41467_2024_51089_MOESM4_ESM.xlsx-S11_-_CHEA_Enrichment_Analysis-Unnamed_76
Genes (6): CNKSR3, LHPP, SEC13, TMEM184B, UVRAG, YARS1

Column: 41467_2024_51089_MOESM4_ESM.xlsx-S11_-_CHEA_Enrichment_Analysis-Unnamed_77
Genes (6): CD48, FCER1G, SLC14A1, SLC37A1, TGFB1, UVRAG

Column: 41467_2024_51089_MOESM4_ESM.xlsx-S11_-_CHEA_Enrichment_Analysis-Unnamed_78
Genes (6): FZD5, PLK2, RIPK2, TLR7, TMEM184B, UVRAG

Column: 41467_2024_51089_MOESM4_ESM.xlsx-S11_-_CHEA_Enrichment_Analysis-Unnamed_79
Genes (5): ATP6V0C, ERLIN1, FZD5, GADD45B, MMD

Column: 41467_2024_51089_MOESM4_ESM.xlsx-S11_-_CHEA_Enrichment_Analysis-Unnamed_80
Genes (6): GADD45B, IDH2, LY86, MAPRE2, SLC37A1, SSR2

Column: 41467_2024_51089_MOESM4_ESM.xlsx-S11_-_CHEA_Enrichment_Analysis-Unnamed_81
Genes (5): CD44, ERLIN1, HOMER2, KLHL21, TGFB1

Column: 41467_2024_51089_MOESM4_ESM.xlsx-S11_-_CHEA_Enrichment_Analysis-Unnamed_82
Genes (6): ACAD9, FUCA2, GRN, IDH1, LRRC61, MSN

Column: 41467_2024_51089_MOESM4_ESM.xlsx-S11_-_CHEA_Enrichment_Analysis-Unnamed_83
Genes (5): EDEM2, HMGA1, NR1D1, OSBPL2, STING1

Column: 41467_2024_51089_MOESM4_ESM.xlsx-S11_-_CHEA_Enrichment_Analysis-Unnamed_86
Genes (5): HCK, KCNA2, NDC80, NR1D2, TBCD

Column: 41467_2024_51089_MOESM4_ESM.xlsx-S11_-_CHEA_Enrichment_Analysis-Unnamed_87
Genes (5): MMP14, MSN, NIBAN1, NR1D1, SLC16A13

Column: 41467_2024_51089_MOESM4_ESM.xlsx-S11_-_CHEA_Enrichment_Analysis-Unnamed_88
Genes (6): CP, EHD1, F9, IL6R, NR1D2, SYNJ2

Column: 41467_2024_51089_MOESM4_ESM.xlsx-S11_-_CHEA_Enrichment_Analysis-Unnamed_89
Genes (5): AOAH, INHBC, NEB, SLC7A8, UCK2

Column: 41467_2024_51089_MOESM4_ESM.xlsx-S11_-_CHEA_Enrichment_Analysis-Unnamed_90
Genes (5): BANK1, FBXO31, FOXN3, HSPBAP1, PTPRC

Column: 41467_2024_51089_MOESM4_ESM.xlsx-S11_-_CHEA_Enrichment_Analysis-Unnamed_91
Genes (6): ARHGAP26, EHD4, GJB2, LMAN1, NR1D1, TLR9

Column: 41467_2024_51089_MOESM4_ESM.xlsx-S11_-_CHEA_Enrichment_Analysis-Unnamed_92
Genes (6): ARHGAP25, ARHGAP26, CD48, DAP, MGAT5, TCN2

Column: 41467_2024_51089_MOESM4_ESM.xlsx-S11_-_CHEA_Enrichment_Analysis-Unnamed_93
Genes (6): CP, EXTL3, TCN2, TLR7, TREML4, UCK2

Column: 41467_2024_51089_MOESM4_ESM.xlsx-S11_-_CHEA_Enrichment_Analysis-Unnamed_94
Genes (5): IGF2R, P2RY13, PTPRC, SLC6A9, TLR4

Column: 41467_2024_51089_MOESM4_ESM.xlsx-S11_-_CHEA_Enrichment_Analysis-Unnamed_96
Genes (6): ATP4A, BHLHE40, C1QB, GRB2, LRRC20, STT3A

Column: 41467_2024_51089_MOESM4_ESM.xlsx-S11_-_CHEA_Enrichment_Analysis-Unnamed_97
Genes (5): C1QA, CALHM6, DAP, FGF11, PER1

Column: 41467_2024_51089_MOESM4_ESM.xlsx-S11_-_CHEA_Enrichment_Analysis-Unnamed_98
Genes (6): BHLHE40, C2CD2L, FERMT3, FXYD5, GRN, SMOC1

Column: 41467_2024_51089_MOESM4_ESM.xlsx-S11_-_CHEA_Enrichment_Analysis-Unnamed_100
Genes (6): CALHM6, ITM2C, KCNA2, KCNK5, QPCT, RAD18

Column: 41467_2024_51089_MOESM4_ESM.xlsx-S11_-_CHEA_Enrichment_Analysis-Unnamed_101
Genes (6): CD5L, FERMT3, FKBP11, KCNK5, LPCAT2, SLC22A7

Column: 41467_2024_51089_MOESM4_ESM.xlsx-S11_-_CHEA_Enrichment_Analysis-Unnamed_102
Genes (6): ACY3, BCL2L1, LGMN, SIGLEC1, USO1, WDR1

Column: 41467_2024_51089_MOESM4_ESM.xlsx-S11_-_CHEA_Enrichment_Analysis-Unnamed_103
Genes (5): CD86, IL6R, MIPEP, ORM1, SLC44A2

Column: 41467_2024_51089_MOESM4_ESM.xlsx-S11_-_CHEA_Enrichment_Analysis-Unnamed_104
Genes (6): AOAH, CAB39L, CXCL9, DGKD, ONECUT2, TRAM1

Column: 41467_2024_51089_MOESM4_ESM.xlsx-S11_-_CHEA_Enrichment_Analysis-Unnamed_105
Genes (6): DENND1A, ITGB5, NCF2, ORM1, SNX30, TECR

Column: 41467_2024_51089_MOESM4_ESM.xlsx-S11_-_CHEA_Enrichment_Analysis-Unnamed_106
Genes (6): ARF4, GPR65, ITGB2, ONECUT2, OTULINL, SERPINA10

Column: 41467_2024_51089_MOESM4_ESM.xlsx-S11_-_CHEA_Enrichment_Analysis-Unnamed_107
Genes (5): CD80, ITGB2, MCM10, PLEK, PTGS1

Column: 41467_2024_51089_MOESM4_ESM.xlsx-S11_-_CHEA_Enrichment_Analysis-Unnamed_108
Genes (6): CAMKK2, CTSZ, PIK3CD, SERPINA6, TREH, UBE2D1

Column: 41467_2024_51089_MOESM4_ESM.xlsx-S11_-_CHEA_Enrichment_Analysis-Unnamed_109
Genes (6): MS4A7, PLOD1, PTPN22, SLC2A5, SLC40A1, UCP2

Column: 41467_2024_51089_MOESM4_ESM.xlsx-S11_-_CHEA_Enrichment_Analysis-Unnamed_110
Genes (6): CCN1, CXCL16, EXTL3, ITGAL, SERPINA6, SLC40A1

Column: 41467_2024_51089_MOESM4_ESM.xlsx-S11_-_CHEA_Enrichment_Analysis-Unnamed_111
Genes (5): ASGR1, DOCK10, FLCN, GPR155, PTPN22

Column: 41467_2024_51089_MOESM4_ESM.xlsx-S11_-_CHEA_Enrichment_Analysis-Unnamed_112
Genes (5): ASGR2, GLIPR1, GYS2, LAIR1, RGS2

Column: 41467_2024_51089_MOESM4_ESM.xlsx-S11_-_CHEA_Enrichment_Analysis-Unnamed_114
Genes (6): ALAD, CD74, FAM174A, MFSD6, RAC2, TUBA1B

Column: 41467_2024_51089_MOESM4_ESM.xlsx-S11_-_CHEA_Enrichment_Analysis-Unnamed_115
Genes (6): CD37, CD72, DBP, GLIPR1, GYS2, PIM1

Column: 41467_2024_51089_MOESM4_ESM.xlsx-S11_-_CHEA_Enrichment_Analysis-Unnamed_116
Genes (5): CAP1, CAPZB, SIRPA, SULT1C2, UPP2

Column: 41467_2024_51089_MOESM4_ESM.xlsx-S11_-_CHEA_Enrichment_Analysis-Unnamed_117
Genes (6): CD36, CD53, CSRP1, PEDS1, PIM3, SLC31A2

Column: 41467_2024_51089_MOESM4_ESM.xlsx-S11_-_CHEA_Enrichment_Analysis-Unnamed_118
Genes (6): ATRNL1, DSE, ENPP4, FLCN, LBP, MAPK1IP1L

Column: 41467_2024_51089_MOESM4_ESM.xlsx-S11_-_CHEA_Enrichment_Analysis-Unnamed_119
Genes (6): DBP, ELOVL1, GMPPA, NANS, SLC25A44, TMEM176B

Column: 41467_2024_51089_MOESM4_ESM.xlsx-S11_-_CHEA_Enrichment_Analysis-Unnamed_120
Genes (6): CD52, MAP3K5, RAC2, SLC37A3, STAT3, UPP2

Column: 41467_2024_51089_MOESM4_ESM.xlsx-S11_-_CHEA_Enrichment_Analysis-Unnamed_121
Genes (5): FCER1G, GAS2L3, LBP, SH3BGRL3, TENT5A

Column: 41467_2024_51089_MOESM4_ESM.xlsx-S11_-_CHEA_Enrichment_Analysis-Unnamed_123
Genes (5): CENPF, IGFBP4, ITGA4, PCYT1A, SLC18A1

Column: 41467_2024_51089_MOESM4_ESM.xlsx-S11_-_CHEA_Enrichment_Analysis-Unnamed_124
Genes (5): CCDC34, CD300A, NCOA4, RALGPS1, XPOT

Column: 41467_2024_51089_MOESM4_ESM.xlsx-S11_-_CHEA_Enrichment_Analysis-Unnamed_125
Genes (5): AXL, CD180, CTSB, MMD, PLA2G4A

Column: 41467_2024_51089_MOESM4_ESM.xlsx-S11_-_CHEA_Enrichment_Analysis-Unnamed_126
Genes (5): DNAJB12, ELOVL1, PPP2R5A, SLC36A1, TNFRSF19

Column: 41467_2024_51089_MOESM4_ESM.xlsx-S11_-_CHEA_Enrichment_Analysis-Unnamed_127
Genes (5): CCDC38, CD52, CD68, CYBB, KIF23

Column: 41467_2024_51089_MOESM4_ESM.xlsx-S11_-_CHEA_Enrichment_Analysis-Unnamed_128
Genes (5): CDKN3, KIF22, MAPK1IP1L, PPP2R5A, TMEM131

Column: 41467_2024_51089_MOESM4_ESM.xlsx-S11_-_CHEA_Enrichment_Analysis-Unnamed_129
Genes (5): DCK, DGKD, DNTT, FCER1G, MPEG1

Column: 41467_2024_51089_MOESM4_ESM.xlsx-S11_-_CHEA_Enrichment_Analysis-Unnamed_131
Genes (5): MMD, NCF1, NCOA4, SLC39A14, ZDHHC14

Column: 41467_2024_51089_MOESM4_ESM.xlsx-S11_-_CHEA_Enrichment_Analysis-Unnamed_132
Genes (6): DCK, F5, NCF2, PLA2G4A, SLC9A9, TNFRSF19

Column: 41467_2024_51089_MOESM4_ESM.xlsx-S11_-_CHEA_Enrichment_Analysis-Unnamed_133
Genes (6): CD300E, CD81, NCOA4, PPP2R5A, TNFRSF1A, ZDHHC14

Column: 41467_2024_51089_MOESM4_ESM.xlsx-S11_-_CHEA_Enrichment_Analysis-Unnamed_134
Genes (5): ABCG1, APRT, GDA, TNFRSF1A, WIPI1

Column: 41467_2024_51089_MOESM4_ESM.xlsx-S11_-_CHEA_Enrichment_Analysis-Unnamed_135
Genes (6): APBB1IP, CD274, DNM2, JOSD1, PPP2R5A, SLA

Column: 41467_2024_51089_MOESM4_ESM.xlsx-S11_-_CHEA_Enrichment_Analysis-Unnamed_136
Genes (5): CSF1R, CXCL16, F5, SLC22A23, SLC39A14

Column: 41467_2024_51089_MOESM4_ESM.xlsx-S11_-_CHEA_Enrichment_Analysis-Unnamed_137
Genes (5): APBB1IP, FADS3, FGR, TMED10, TTC38

Column: 41467_2024_51089_MOESM4_ESM.xlsx-S11_-_CHEA_Enrichment_Analysis-Unnamed_139
Genes (6): GREM2, LY96, RGS2, SLC7A7, TMEM37, ZDHHC14

Column: 41467_2024_51089_MOESM4_ESM.xlsx-S11_-_CHEA_Enrichment_Analysis-Unnamed_140
Genes (5): F5, F7, IRF7, NRG4, PLD4

Column: 41467_2024_51089_MOESM4_ESM.xlsx-S11_-_CHEA_Enrichment_Analysis-Unnamed_141
Genes (5): ADRB2, MMP14, PECAM1, SIRPA, TMEM37

Column: 41467_2024_51089_MOESM4_ESM.xlsx-S11_-_CHEA_Enrichment_Analysis-Unnamed_142
Genes (5): CNKSR3, DNLZ, ENPP4, F7, RASGRP2

Column: 41467_2024_51089_MOESM4_ESM.xlsx-S11_-_CHEA_Enrichment_Analysis-Unnamed_143
Genes (5): ALDH1A1, ANKRD13A, BCL2L11, CDC42EP1, IRF7

Column: 41467_2024_51089_MOESM4_ESM.xlsx-S11_-_CHEA_Enrichment_Analysis-Unnamed_144
Genes (6): CDC42EP1, CLEC7A, HCLS1, MAP3K5, NRG4, PECAM1

Column: 41467_2024_51089_MOESM4_ESM.xlsx-S11_-_CHEA_Enrichment_Analysis-Unnamed_145
Genes (6): BIRC5, CD300LD, CD48, CDC42EP1, LCP2, SH3GLB1

Column: 41467_2024_51089_MOESM4_ESM.xlsx-S11_-_CHEA_Enrichment_Analysis-Unnamed_146
Genes (6): BIRC5, CD300LF, CSNK1G3, SFT2D2, TLR7, UMPS

Column: 41467_2024_51089_MOESM4_ESM.xlsx-S11_-_CHEA_Enrichment_Analysis-Unnamed_147
Genes (5): ANKRD46, BIRC3, MAPRE2, RDH5, SFT2D2

Column: 41467_2024_51089_MOESM4_ESM.xlsx-S11_-_CHEA_Enrichment_Analysis-Unnamed_148
Genes (5): CD300A, DOCK2, RDH5, SGK2, TLR2

Column: 41467_2024_51089_MOESM4_ESM.xlsx-S11_-_CHEA_Enrichment_Analysis-Unnamed_149
Genes (6): CD180, PCYOX1, POLR3GL, PPP1R15B, SGK2, TLR4

Column: 41467_2024_51089_MOESM4_ESM.xlsx-S11_-_CHEA_Enrichment_Analysis-Unnamed_150
Genes (6): ATP6V0C, CRP, DNAJB12, HMGA1, SLFN5, TLR2

Column: 41467_2024_51089_MOESM4_ESM.xlsx-S11_-_CHEA_Enrichment_Analysis-Unnamed_151
Genes (5): ADAM10, ASAH1, DAB2, PPP1R15B, TLR2

Column: 41467_2024_51089_MOESM4_ESM.xlsx-S11_-_CHEA_Enrichment_Analysis-Unnamed_152
Genes (6): CYBB, GRN, ITIH4, PPM1L, PPP1R15B, PTPRC

Column: 41467_2024_51089_MOESM4_ESM.xlsx-S11_-_CHEA_Enrichment_Analysis-Unnamed_153
Genes (6): CALHM6, CLEC12A, GRN, PPM1L, SLC30A1, SLFN5

Column: 41467_2024_51089_MOESM4_ESM.xlsx-S11_-_CHEA_Enrichment_Analysis-Unnamed_154
Genes (6): CLPTM1L, GRN, INPP1, MPEG1, PPM1L, SGMS1

Column: 41467_2024_51089_MOESM4_ESM.xlsx-S11_-_CHEA_Enrichment_Analysis-Unnamed_155
Genes (5): FCGR1A, ITGB2, PDXK, SERPINC1, SLC43A1

Column: 41467_2024_51089_MOESM4_ESM.xlsx-S11_-_CHEA_Enrichment_Analysis-Unnamed_156
Genes (5): FGL1, GDPD1, MS4A7, PPM1L, USP10

Column: 41467_2024_51089_MOESM4_ESM.xlsx-S11_-_CHEA_Enrichment_Analysis-Unnamed_159
Genes (5): CD300E, IL2RG, IL6R, LRTM1, SLC2A5

Column: 41467_2024_51089_MOESM4_ESM.xlsx-S11_-_CHEA_Enrichment_Analysis-Unnamed_160
Genes (6): CLN6, CRIP2, DSE, GBA1, LCAT, MASP1

Column: 41467_2024_51089_MOESM4_ESM.xlsx-S11_-_CHEA_Enrichment_Analysis-Unnamed_161
Genes (5): ASB13, CRIP2, HSD17B6, PTGS1, SLC37A3

Column: 41467_2024_51089_MOESM4_ESM.xlsx-S11_-_CHEA_Enrichment_Analysis-Unnamed_162
Genes (5): ABCG1, CPN1, HSD17B6, IL6R, TSPAN31

Column: 41467_2024_51089_MOESM4_ESM.xlsx-S11_-_CHEA_Enrichment_Analysis-Unnamed_163
Genes (6): CD274, CYP17A1, FYB1, OTULINL, SLC36A1, TRAK2

Column: 41467_2024_51089_MOESM4_ESM.xlsx-S11_-_CHEA_Enrichment_Analysis-Unnamed_166
Genes (5): CUX2, CYP17A1, PLA2G4A, SLC41A2, UBN1

Column: 41467_2024_51089_MOESM4_ESM.xlsx-S11_-_CHEA_Enrichment_Analysis-Unnamed_167
Genes (5): GRK3, LMAN1, MGAT5, MINDY1, PPP2R5A

Column: 41467_2024_51089_MOESM4_ESM.xlsx-S11_-_CHEA_Enrichment_Analysis-Unnamed_169
Genes (5): BPGM, EXTL3, FNIP1, MINDY1, PERP

Column: 41467_2024_51089_MOESM4_ESM.xlsx-S11_-_CHEA_Enrichment_Analysis-Unnamed_170
Genes (6): CYTH1, DCK, EXTL3, FAM47E, SLC1A2, SPP2

Column: 41467_2024_51089_MOESM4_ESM.xlsx-S11_-_CHEA_Enrichment_Analysis-Unnamed_172
Genes (6): CORIN, DAPP1, NIPSNAP3B, P2RY12, PECAM1, SEC11C

Column: 41467_2024_51089_MOESM4_ESM.xlsx-S11_-_CHEA_Enrichment_Analysis-Unnamed_173
Genes (6): BCHE, MPZL2, P2RY12, P2RY13, PLD4, SFT2D2

Column: 41467_2024_51089_MOESM4_ESM.xlsx-S11_-_CHEA_Enrichment_Analysis-Unnamed_174
Genes (5): BCHE, CSF2RB, DOCK2, EGLN3, PPP1R14B

Column: 41467_2024_51089_MOESM4_ESM.xlsx-S11_-_CHEA_Enrichment_Analysis-Unnamed_176
Genes (5): F10, MGMT, RRM2, SLFN5, SMOX

Column: 41467_2024_51089_MOESM4_ESM.xlsx-S11_-_CHEA_Enrichment_Analysis-Unnamed_179
Genes (6): DDHD1, LAPTM5, NR1H3, PDXK, STAT3, UVRAG

Column: 41467_2024_51089_MOESM4_ESM.xlsx-S11_-_CHEA_Enrichment_Analysis-Unnamed_180
Genes (6): ANKS1A, F11, POLR3GL, SORBS1, TM6SF1, TMEM64

Column: 41467_2024_51089_MOESM4_ESM.xlsx-S11_-_CHEA_Enrichment_Analysis-Unnamed_182
Genes (5): ARHGAP25, CEBPE, MYO9A, PER1, TTC39B

Column: 41467_2024_51089_MOESM4_ESM.xlsx-S11_-_CHEA_Enrichment_Analysis-Unnamed_183
Genes (5): DHRS4, FYB1, IGF2R, MARCKS, PER2

Column: 41467_2024_51089_MOESM4_ESM.xlsx-S11_-_CHEA_Enrichment_Analysis-Unnamed_185
Genes (5): CD24, CYTH4, ERP44, P2RX7, PTPRC

Column: 41467_2024_51089_MOESM4_ESM.xlsx-S11_-_CHEA_Enrichment_Analysis-Unnamed_186
Genes (5): LPCAT2, MAN2B2, NT5DC2, SNRK, TEF

Column: 41467_2024_51089_MOESM4_ESM.xlsx-S11_-_CHEA_Enrichment_Analysis-Unnamed_187
Genes (5): CALHM6, NECAP1, PMP22, SH3BP2, TTC7A

Column: 41467_2024_51089_MOESM4_ESM.xlsx-S11_-_CHEA_Enrichment_Analysis-Unnamed_188
Genes (6): CENPN, FNIP1, MACO1, MAN2B1, SBK1, SIGLEC1

Column: 41467_2024_51089_MOESM4_ESM.xlsx-S11_-_CHEA_Enrichment_Analysis-Unnamed_189
Genes (6): HPSE, NUCB2, PDE7B, PNPLA3, SMOC1, UGGT1

Column: 41467_2024_51089_MOESM4_ESM.xlsx-S11_-_CHEA_Enrichment_Analysis-Unnamed_190
Genes (5): BUB1, P4HB, PLEK, PNPLA3, YPEL5

Column: 41467_2024_51089_MOESM4_ESM.xlsx-S11_-_CHEA_Enrichment_Analysis-Unnamed_191
Genes (5): CD68, CYTH1, LTBR, PIK3CD, SAA1
